Paper: PMC7823074 (part 6 of 7)
Gene lists read by software from the paper's tables and supplementary files (Rummagene). Names were converted to human gene symbols, whatever the organism studied; row order is not kept.

Column: ciaa751_suppl_supplementary_table_3.xlsx-Down-reg_in_IH-TB-Ensembl_ID
Caption: response to TB and that this effect is already present in individuals with IH. **Supplementary Table 3**  Click here for additional data file
Genes (1880): TMEM263, RALGPS1, MARS2, SLC25A45, RNF216, TMEM94, NSUN6, PRDM8, CD22, TRIM73, HEMK2, GOT1, TSPOAP1, CDR2, RPS6KA5, CEACAM19, GOLGA4, TRIM35, FAAH, CHD6, USP36, AHRR, ILF3, DDX27, EIF2B5, MTOR, SLC35D1, DDB1, L1CAM, POLRMT, CBX5, ZNF608, ECHDC2, IKZF1, MRNIP, PHF24, SUPT16H, INPP5E, GLCCI1, RCAN3, LMO7, KCNG1, WEE1, RASGRP1, METTL8, EXOSC10, SEMA3G, SMIM10L2A, GTPBP3, PLAC8L1, SFMBT2, MIEF1, ZC3H14, CD3G, NPIPB4, ZNF45, RYK, ZEB1, BRPF1, CCR3, LLGL1, CHD2, WWC1, P2RY10, ZNF550, AKAP11, RRP1B, SPAG1, SMC1A, FBXO32, ADGRG5, SGPL1, CYTH1, DDI2, GNPTAB, POLG, XYLT1, EHBP1, AZIN2, FBXL14, POLE, TCOF1, SBF1, ZNF331, ZNF469, PLEKHG3, JADE1, ZMAT3, SORBS2, DIS3L2, ZBTB25, ZNF829, PYROXD2, AQR, CCDC184, CDIN1, TIGD3, PATJ, KIF21B, GPR183, TJP3, TSPAN18, SLC7A6, TGFBRAP1, SLC41A2, TPRG1, ZNF827, WDR76, CYP2U1, IKZF3, FASN, IL7R, ZNF600, FNBP4, SLC12A2, FAM169A, QSOX2, SUN1, ABCC1, SFPQ, CHD7, ZNF607, MRFAP1L2, MAK, WNT3, RORA, PYGO2, CMKLR1, ZNF141, DDX51, PCNX2, TMX4, TUB, DDX24, MTERF2, PCNT, ITPR3, CD3E, CAND1, LNPK, ACTR5, IQGAP2, TRAPPC10, ZNF473, EFCAB14, ZNF506, CTLA4, SYNE1, PGM2L1, RAB30, THAP12, TTC22, KLHL25, INPP4B, SRPK2, COLQ, CMSS1, KANSL3, HAUS5, ZC3H13, MAP7, IKBKB, DGCR8, RANBP2, RUBCNL, CXCL6, EP400, BBS2, RNGTT, TP53BP2, ZNF320, PASK, RHOH, RRM1, OSBPL7, CA5B, RAPGEF2, ENO2, ANK3, PPP3CC, STRBP, SACS, ST6GAL1, NUP133, MTAP, CKAP5, ZXDB, THBS4, ZNF585B, LBH, IARS1, CEP70, FAM117B, HNRNPA1L2, RIPK4, SEZ6L, SATB1, MRPL38, PCSK7, MAST3, GPM6A, URB1, LDLRAP1, ZNF254, RELL1, CASS4, EML6, DENND6A, PPP1R13L, TMC8, CYSLTR2, COL4A4, TANGO6, CACNA1H, PCDHGA7, KLRF1, IBA57, NFX1, RABL2A, MGA, SDK2, PCMTD2, AFF3, TRRAP, BPTF, SIK2, USP44, CCNI2, REV3L, CSNK1E, CCDC191, ZNF518B, STK39, CCDC157, GPATCH8, BDH1, NPIPA5, ZNF382, PUM2, CENPL, ICE1, PWWP2A, VWA7, FCMR, PRSS35, EBF4, BCL9, TSEN54, CHTF18, ZC3H12D, CLIC5, ZDHHC11B, HIVEP3, CACNA2D2, ATF7IP2, SMC3, RBM14, RASGRF2, EPRS1, RHPN1, DNAJB5, SESN1, SH3BP4, MLLT10, CFAP44, GPRASP1, NFATC3, CCDC47, ERBB3, NCALD, ABCA3, MAPKBP1, XPO5, OBSCN, RPS6KA2, COL4A3, PM20D1, MED14, FAM193A, SKIC3, NLRP1, LCLAT1, GTPBP4, CBLB, ZNF217, CYFIP2, SLC25A23, ZNF831, MEF2D, BEND4, ZNHIT6, ANKRD13C, TRAF4, EIF4ENIF1, PHLDB2, PMPCA, PLXNA2, ITK, HMCES, EOMES, SIRT1, TTC12, FOXK1, CNOT1, TP53INP2, SLC26A11, ZNF587B, SYNJ2, EXOSC2, SLC41A1, ANXA6, TOB2, AXIN2, IRF2BP2, SMG6, PLCH2, TMEM25, MYO5C, CNR1, CD79A, IDS, CEP89, MAN1C1, KLF3, MFGE8, PSME4, WDR43, GPR19, GLOD4, NCAPD3, MDN1, HEATR5A, SUV39H1, AFG2A, CTTNBP2, TRIM2, CLSTN1, UBR7, SEMA4C, PIAS3, LGR6, EFHC1, ETS1, SPICE1, CERK, RRP15, SPECC1L, OSBPL3, FAIM, MS4A1, CDK13, CNTNAP2, RNF103, NECTIN3, HTATSF1, WDCP, ABCB1, LILRA4, TNR, ARMCX5, CAD, TMCC1, BMP2, AKT3, CDH24, MLLT3, PFAS, SPTBN1, BCL7A, PPP4R3A, MYBPC2, KDM2B, ITGA3, AACS, SLC7A1, SNX29, ALKBH8, HIP1R, ANKRD36, SYNCRIP, SMPD4, AP3M2, UNG, EIF4B, PACSIN1, EEIG1, BANK1, CASD1, SEMA6C, PLCG1, ADAMTS4, ZNF264, MRTFB, ELAC2, MBLAC2, GOLGA3, RAD18, DFFA, SSRP1, LAMA5, FYCO1, ZNF578, GPAM, ACKR3, BMI1, BMPR1A, SPIN1, ZNF501, CEP126, SCML4, ZNF14, UTP25, TOP6BL, SACK1G, EXOSC8, CLUH, PRPSAP2, SGCB, EIF2AK3, ZNF880, RNF168, ZNF529, CNTNAP1, LARGE2, DNAAF5, CUX2, OGFOD1, ZNF566, PLD4, CEP78, CHIC1, CANX, RAP1GDS1, TMEM245, ZKSCAN2, AMOT, VSIG8, ZNF304, RALGAPA1, NAF1, SUN2, ATOSA, AHNAK2, CDH2, PHF19, SMC2, PDCD4, SMYD5, EFHC2, HNRNPH1, ERMP1, NR1D2, ZNF430, UNC5CL, ZBTB5, SNX25, ESYT1, DENND4A, PRPS1, WDR6, MECP2, CABIN1, PPP2R3B, LARGE1, CARMIL2, TSPYL2, FOXJ2, JARID2, NOL6, CELSR1, P2RX5, ZNF286A, PRMT7, SNED1, DISP1, PAN2, ZNF609, TMEM8B, PTPN7, NR3C2, DGKA, PTGDR, ARFGEF2, CNNM3, ADGRE3, PLXNA1, HAUS3, C1orf115, TMEM63A, PIGL, YPEL1, XKR6, ANKRD23, ACACB, ZFP90, AK5, ELAPOR2, HECTD1, NDFIP2, STIM2, SLC24A1, DAG1, CDK20, CIPC, SPG7, ADGRD1, POLR1A, DAB1, MACF1, HNRNPU, REPS1, TTC9, SETD1A, NOP56, TULP3, CEP95, RNF125, PMEL, FBXL16, KLF12, COLGALT2, TEF, RAD54L2, TGFBR3, MAP3K4, TCP11L1, NRCAM, PKP4, BCL2, ZNF783, ITGA6, VPREB3, CD96, PLVAP, UBTF, SERINC5, ZNF3, NCAPD2, TRIB2, DPH1, EBF1, PRDM4, EVL, WDR90, ZC3H12B, TCF7, GCNT4, WNK1, KALRN, TYSND1, TESPA1, TRIM32, NOLC1, L3MBTL3, NAA80, CDC14A, PUS7, TSPYL5, FAM107B, FRYL, HEATR1, MAK16, ZNF236, LPCAT4, PPARD, MTSS1, MRPS25, PAIP2B, TUBGCP6, ADH5, OSBP, GNG7, ZNF532, TAMALIN, TNK1, PPM1L, PAFAH2, ERP27, ELP1, GOT2, MICAL3, MORC2, SYVN1, TDRKH, RTL10, LMTK3, RPA1, ZNF420, MAST4, ATP1A1, SMARCA4, ZNF83, WNT7A, ANO9, NAV1, CACNA1I, ASXL2, ZNF800, EMC1, PLEKHG4, ADAM23, CNST, ZDHHC23, CDC25B, HLF, ARPP19, NUP88, POU6F1, COQ8A, NEMP1, HEYL, DHRS3, IRS2, SORBS3, CCN3, NAB2, CDAN1, LRRC56, SPIB, ID3, MYBBP1A, RNMT, SLC4A4, KDM5B, ZFP28, ZFP36L2, LLGL2, ITGB7, LIPE, RASA3, ZNF835, SDAD1, RTTN, CCDC88C, CAPN12, AKAP3, KIF5C, ZNF696, EEF2K, ACSF2, CEP72, SLC4A10, YLPM1, APBB1, PITPNC1, PDCD7, KMT2A, CEP85, TIAM1, POP1, SLC38A11, PDGFB, CCL28, TIMM10B, RFX7, IGFBP3, CD40LG, DRC5, TMEM120B, TFDP2, JADE2, TRIM68, IARS2, CCDC102A, BNC2, ALMS1, PLA2G6, ARHGAP35, CRY1, ZNF549, INCENP, EML4, TAF9B, AARS1, AGL, ADGRL1, ATP8B2, ERBB2, ZNF318, BLK, RNF144A, NVL, BRD10, TUBGCP4, TGFB3, ZNF573, FANCF, CENPV, ZNF510, SYNPO, CUL9, CHD9, PTPN4, MAGEE1, PHC1, CNOT6L, PLEC, MALT1, ZNF480, CEP128, VWA8, DHCR7, RABGAP1L, HPS4, KAT2A, DSTYK, ENTPD2, MUC20, ZNF530, SEPTIN1, HABP4, BOD1L1, ZNF737, CCSER2, ASF1B, PIEZO1, KDM3A, CXCL8, FXYD7, VEGFB, NMT2, FMNL3, CYP2S1, CDK6, WNT10A, KLRC1, SLCO4C1, A2M, PLXNA3, KIAA0319, ZNF793, LTK, FYN, ZNF577, ZNF860, MPP2, CAMK4, PHRF1, PRKCA, SLC39A14, SFRP1, URB2, BCL11B, HS3ST3B1, GRAMD1C, DNAAF10, RPRD2, USP22, ACVR2A, ZBED4, NUCKS1, POLR1B, AGFG2, NCBP2, AHCTF1, MSI2, FADS3, KCNA6, UBASH3A, AASDH, ZNF85, ZNF681, IFT122, PDE4DIP, TP53RK, CNKSR2, WDR7, AIRIM, H2AZ2, THNSL1, DPF3, ZNF365, TSPYL4, ZNF416, NPC1, SPEN, PGAP3, CROT, FBLN5, MARCHF9, CROCC2, RFC1, BCL11A, RAD50, PRPF8, IQCK, CARD11, SMARCC1, DPH6, PLCD1, ADNP, SF3A3, RAPGEF1, ATG2B, HSP90AB1, PTPRK, SNRNP200, ZNF134, PSIP1, ZNF146, DOCK3, RBL2, ZNF543, SHISA4, ING5, ANKS6, GPA33, CCDC120, SIN3A, WBP11, XPO4, KIAA0586, KLRB1, MSANTD2, PHAX, FCHO1, FTSJ1, COCH, DTX4, ZBTB39, SEMA4F, TMEM209, LDOC1, ADHFE1, DEPDC5, AFDN, SH3YL1, LPCAT1, C3orf18, OLFM1, CCR4, MFSD6, PIK3R1, ARHGAP33, PIGU, CENPT, CLYBL, BICRAL, NUBPL, UBR4, SEC63, GEMIN4, PELP1, PPM1H, HIRIP3, ZNF142, SEPTIN9, NAT10, CDC23, ARK2C, ANKLE2, HACD3, LARS1, DPP4, MARCKSL1, CCND2, SEC31B, HS3ST1, DNASE1L3, LSM11, LTBP4, TCP11L2, NIBAN3, USP20, GEMIN5, TMEM116, KBTBD6, EPHA2, ZNF329, CLEC17A, CXCR3, ZNF275, ZNF154, PPP1R16B, POLA1, MAP3K14, LAX1, SLC35D4, FBXO21, SARDH, MYH9, EIF3A, ZBTB40, NOP9, ZNF517, AMPD2, IPO5, BAZ1B, CRYZ, SFSWAP, PAX5, YY1, NFATC2, SLC25A4, DAAM1, EPB41, SYNGAP1, ZMIZ1, PPP3CA, POU2F1, HTT, KIAA1328, NAA40, GCC2, P2RY8, POM121, TNRC6A, DNAJA3, MTERF4, STARD9, PRKACB, CACNA2D3, BHLHE40, PTPN13, KLF13, NOL9, NOL4L, CA11, ABLIM1, PCYOX1, PIK3C2B, PRPF40B, WNK3, PATZ1, KCNK10, SLTM, ZNF749, ZNF17, SFI1, TAF3, PCNX4, TOP2B, KIF27, ASNS, ITPR1, LCK, DUSP2, EPN2, ANAPC1, MTR, URI1, CRTC3, PNOC, PWP2, HP1BP3, PDHA1, DCHS1, NSD3, RIOX2, ZZZ3, FAM78A, GDF11, HOPX, KIF21A, KLHL14, AOC2, NTN4, KCNA3, DIS3L, CNOT6, ZNF512, TLE1, SEC24C, FNBP1, WDR89, GATA3, N4BP3, OSGEPL1, NF1, ANKRD27, VANGL2, BCOR, FOXJ3, CNKSR1, EVA1C, OVGP1, SHISAL2A, IL24, EPC1, KIF3A, GTF2IRD2, BAG3, MEN1, LRIG1, DTWD2, TMEM201, NT5E, ATP2B1, DOCK10, LMOD1, CRY2, ZNF850, SGSM2, TPD52, URGCP, TARS3, SDR42E1, WNT10B, ZNF544, CAPRIN2, WDR77, NEIL1, TSHZ1, AJM1, QRICH2, ODF2, GABPB2, PKD1, NEURL4, RAB11FIP3, TMEM156, MRFAP1L1, KIF22, CHST7, PPFIA3, TRAM2, SASH1, IKZF2, NIPAL3, NR3C1, LNX2, ATRX, AUTS2, GLIS3, MEGF6, ABLIM2, BMERB1, XPNPEP3, CASK, ESR2, ACTR1B, SLC39A6, NOL11, PRKCH, HERC2, REV1, CDK5R1, CSE1L, CHD3, ATP9B, MAP7D3, LAMA2, TRMT2B, RNF4, USP14, USP51, RMND5A, SCMH1, SMARCC2, DDX20, NEIL2, RPGRIP1L, TTC3, FAM120C, MBP, TRABD2A, WDR11, MCM3, UGGT1, TOMM70, CROCC, CAMK2N1, UTP20, PPP1R13B, SLC9A6, TNIK, ZNF775, ANKEF1, MAP4K1, MEX3C, NF2, YTHDC1, CRIM1, NCAM1, ESYT2, NUP93, TPR, ITPRIPL1, GATM, TUT4, NUP153, SLFN13, VPS13D, POLR3E, NOP14, MFHAS1, ZNF248, OXCT1, TIGIT, ZMYND11, BIN1, HEATR5B, ATG16L1, PURA, CR2, HYOU1, CEP350, PARP15, FOXP3, TCTN1, CTSF, SGK1, IL2RA, TRIM65, EZH1, DROSHA, ATM, CD84, ZFP82, TANC2, ZNF626, ZNF395, CDKL5, HDAC9, SMARCAD1, PIGX, B3GNT7, SLC38A1, TPH1, NR1D1, ASB1, DOK7, TRIP11, ARHGAP5, ZNF398, BMS1, ATIC, USP54, EPHA1, GOLGA8B, COL5A1, DIP2C, STXBP5, CD247, SFXN2, MADD, ZNF44, ZNF704, WDR19, ZSCAN18, GARRE1, DIAPH1, NLRC3, MCM7, KLHL22, TBC1D32, SART3, PCM1, BHLHE41, PEBP1, IRF4, IFT46, NOXA1, SAMD12, PDCD5, OTX1, TEX10, PDGFD, HSPA9, CEP164, LIG1, CLCF1, CD93, FOXP1, VIPR1, GRM2, ARHGEF10, FEZ1, ZCCHC14, DHX9, DIPK1A, GCSAM, OXNAD1, TMEM45B, SAV1, JPT2, ANKMY1, THRAP3, KLHL27, ZNF792, MYO16, SGPP2, PAQR8, LSS, C5orf63, COX19, CASP2, AEBP2, PTPRS, SNRPN, AKAP6, ZFP14, UNC119B, RPAP1, TNFRSF25, PHF3, ZNF256, USP7, ATXN2, TLE2, GLG1, CARNS1, SFMBT1, FKTN, UBAP1L, ZC3H4, ICOS, DCLK2, ADGRB2, SLAMF6, GFRA2, MOAP1, PRXL2B, AGAP1, PRKG2, WWP1, GTF3C4, ZNF570, TWNK, ZC3H6, ZSCAN29, NLE1, BBS9, LAS1L, ETV3, NHS, SMAD7, CLEC2D, EFHB, ZNF671, ZBTB21, PORCN, SENP6, TOX, PIK3R4, AQP3, FAM53B, SIPA1L3, JAK1, ADGRG1, TC2N, ALDH18A1, PRR22, AHDC1, IL17RE, TTC27, KAT6B, PBX4, FAM168B, FMN1, DSN1, PDCD11, LRIG2, IFT172, CENPC, TADA1, FBXW8, CHST10, POLR3H, SMARCA2, MMS22L, HPCAL4, FOCAD, PCYOX1L, BCKDHB, QRICH1, DCAF1, NUCLEOLIN, DDX42, CRACDL, UST, KDM4C, FOXO1, TTC19, UBE3A, AARS2, BIRC3, TAF4, NUP160, DDX46, RRN3, FAM219B, ZSWIM5, GPD1L, RNF214, IL2RB, NAP1L2, MYCBP2, CDHR1, AMER1, LEO1, NUP210, MORC4, ABI2, ZIK1, MYO5A, RBM28, REST, BCR, CTCF, TXLNG, ADCY9, CELSR2, FOXN3, PRR12, MARF1, MORN3, NFIA, SP4, ZHX3, CSNK2A1, MEGF8, CCR9, XPOT, ZNF107, PER3, ZNF227, PRDM11, PRKDC, PRRC1, RECK, MPRIP, IL11RA, SHANK1, UBE2G2, SLC30A4, TNFRSF13B, ZNF551, ADARB1, CHD8, TNPO2, BAHD1, BTBD9, PBXIP1, CSGALNACT1, BCL9L, ACP6, CD83, RPAIN, NPTXR, MGAT5, WDR3, POGLUT1, LRRC36, USP11, GOLGB1, SMAD3, SH3RF1, NTN5, UMPS, RUNX3, CBX7, ATE1, SLAMF1, RALGDS, COL5A3, GON4L, FAABTP, TXK, CACNB4, ZNF599, ZBTB9, CCDC78, ULK3, ARAP3, RBFOX2, BRD2, RBM12, SYNE2, GIPR, DYNC1H1, DYRK2, CDC42BPG, ATXN7L1, SPATA32, ZNF548, FCRLA, SEL1L3, ZNF345, UBAP2, BRPF3, G3BP1, ZNF446, NPAT, ANKRD52, TAF1, GNE, PMEPA1, NDRG2, SUPT3H, PHF20, ABHD15, CILK1, SLC16A11, PDE7A, NEURL1, EIF5A2, ERCC5, FBXO10, GIGYF2, NFATC1, S1PR1, MCF2L, CFAP410, CTC1, ZFP30, PRRC2C, DKC1, ARHGEF18, INO80, PDE8A, PARP16, ZNF33B, GCN1, SMAD4, FAT4, DKK3, USP24, TCF20, SKI, ZNF74, KLHL11, THEM4, RBM15, SLC25A42, SETBP1, MBNL2, MDC1, SPTAN1, NELL2, DDX18, PDPR, CYP2R1, AMPD3, NUP155, FGF9, ABAT, GPR157, ARID2, DCAF4, SETD1B, RASGRF1, AHNAK, DUSP16, AGO1, SUPV3L1, HNRNPUL2, JAKMIP2, ATG9B, ZNF512B, ACER1, ZDBF2, ANKZF1, ZAP70, HIPK1, TPM2, LONP2, WDR91, CD28, POMT1, AKAP1, ABL1, TRAF3IP3, TRERF1, PUM1, TIFAB, SFXN1, ZNF90, FLNB, ITPKB, AFAP1, KCNQ5, LANCL1, ACVR2B, PI4KA, CYTH3, LYRM7, BAIAP3, ZNF48, ATXN7L3B, ADAM19, LRPPRC, MYBL1, CHD4, RTKN2, DNAL1, CHAD, DNMT1, GALNT12, MTA1, GATAD2B, CD6, DDX31, ELP2, DLG3, NSD1, EXOC6B, CEP170B, SSBP2, SDC2, HLCS, ENDOV, LSG1, LRRC8B, LSR, SBK1, TDP1, KLHL3, ZNF266, CEP120, HNRNPA0, ZBTB24, WDR59, MSL2, GSE1, ITM2A, NEO1, TAF4B, RNF44, SH2B1, FCRL3, ACADSB, PRSS1, PSD3, KRT5, BRD1, FITM2, SF3B3, RMP64, FLT4, PHF10, RBM26, LEF1, DENND4C, TSPYL1, SYT17, WDR81, SMYD4, GABARAPL1, ZNF101, MAGEH1, ANKRD28, KCNA5, AMIGO1, NLGN2, AMMECR1L, NKRF, DENND11, FIP1L1, ARHGEF7, ACAD8, COL19A1, B3GALT2, SOCS5, SNRNP48, ADAM28, TBC1D4, OTUD3, CXCR5, PYHIN1, PHF2, SLBP, MAP3K9, SKAP1, CBLL1, CALM1, DGKD, GFOD1, MYO9A, ZNF251, NR4A2, RAB40B, KIT, DSC1, ARID1A, FAM43A, RTL6, DCAF17, CAMK1D, ELOVL4, DYNC2I1, BACH2, SPOCK2, SON, JMY, ARL4C, ZNF652, APBA2, TMEM97, DNMBP, SEC16A, KCTD7, KDM1A, DBP, OSBPL10, CSPP1, DLEC1, NUP188, SOX13, TRAF1, ATP2B4, ZNF202, RAD17, TNRC6C, MMS19, ABCD4, ZMYM1, PLXNA4, RABL2B, PIK3R3, FUBP3, NBPF1, USP53, GPR68, SPP1, STAT4, EZR, RBFA, COQ10A, PHLDB1, MGAT4A, PHLPP2, LRFN3, PARVA, THUMPD1, MMP15, XPC, CD200R1, MYO1E, PRKCQ, ANGPT1, DCAF16, ADAMTS10, CD79B, ATP1A3, RALGPS2, FBXO48, NSMCE3, DBF4, NSG1, MCM3AP, ZNF43, NAP1L3, MCM5, LOC124902694, DOP1B, TCERG1, KLF8, IFFO2, DENND2D, SCAF8, LDLRAD4, FOSB, NAE1, PARP1, TRAP1, SAMD10, LRBA, THADA, CFAP97, PHACTR4, PEX5, ZBTB46, GAN, SEPTIN11, CD1C, ICOSLG, NOG, HERC1, ANGEL1, DHX30, R3HDM1, SPN, OXSR1, DDX10, KMT2E, ZXDA, BLNK, CAMKMT, ACSS1, DLG5, ZNF853, EARS2, ASB2, ZFP64, TOB1, CCDC85C, WDR33, ERN1, RAI1, SIDT1, RGMB, CBFA2T2, TGIF1, ADK, SH2D3A, TPP2, LRRFIP1, GNL3L, EPHX2, STK38, PDE3B, BIRC6, ZNF540, TMEM67, AGK, ZNF91, TOPBP1, ADORA1, RPS23, ZNF439, PWWP3A, COBLL1, TBC1D10A, RSAD1, DSCAML1, NUMA1, SMURF2, PJA1, WFS1, ZNF274, LY9, FBXL17, UFSP2, CYP2E1, IGF1R, ZKSCAN8, TPPP, ZNF470, DPH7, USP28, ZNF527, GGA2, LETM1, SPDYE3, EPHA4, NNT, BRI3BP, ABCC5, SERTAD2, SLC2A11, ZNF547, UBQLN4, WDR5, PLEKHA1, ZNF71, PDZD8, ASXL1, CNR2, TFAP4, CD5, KIF3B, NAA25, EHMT2, GPATCH11, MIPEP, RFTN1, RBBP7, NDRG1, MTMR12, KDF1, SLC16A1, MAF, TDRD12, NANOS1, TULP4, FGD1, BTLA, COL24A1, PTPRB, ZNF875, TNFRSF13C, PLCL1, IGSF8, NUP205, CHRNG, NOP2, DTX3, DDX6, CEP250, MAP4, TSPAN3, GTF3C1, NOM1, FAM171A1, UBIAD1, RTN4R, METTL16, ZBTB4, PPIP5K1, RIMS3, CPSF7, ZNF260, TMC6, TRAF5, EIF5B, CNOT12, NXPH4, PALS2, HMG20A, THRA, LRATD2, DOCK9, HUWE1, NPIPB12, ATF7IP, ARL10, CCNG2, PRDM15, SLC9B2, FAM13B, SRCAP, WDR82, TATDN2, SALL2, IL16, NFRKB, KAT14, IVD, STMN3, DUSP8, CAMSAP1, UBE4B, ZFYVE28, ZBTB10, LRRN3, PLEKHG1, MTMR8, ARID1B, GPRIN3, RPS6KA3, IFT54, TYW1, EEPD1, LARS2, KLHDC2, ARIH2, CEP68, FBXO31, CHMP7, KRI1, TRPC1, MAGED1, ZNF253, SLC29A2, FGFR2, SCAI, LTBP3, KLC2, HHAT, RORC, NIPAL4, FTO, ARHGEF9, RETREG3, CD2, ZNF773, CDKAL1, DNHD1, CECR2, ZHX2, TBX21, KIR3DL1, RUNX2, TNKS, VSIG1, DGKE, MAPDA, MADCAM1, PDS5A, PDE4D, NCR3, PTCH1, PDZD4, TARS2, DDHD2, PWP1, PPRC1, GPR174, PLXDC1

Column: ciaa751_suppl_supplementary_table_3.xlsx-Down-reg_in_IH-TB-Gene_Symbol
Caption: response to TB and that this effect is already present in individuals with IH. **Supplementary Table 3**  Click here for additional data file
Genes (1890): SNRNP200, AFDN, CLYBL, TPR, KALRN, DDB1, TBC1D32, ST6GAL1, DGKE, NDRG1, MCM5, MAP7D3, RRM1, TMEM156, PRR12, EPC1, RABL2B, ZFP82, RBM26, CD3E, DUSP2, ZNF518B, DENND6A, ARMCX5, L3MBTL3, PEBP1, H2AZ2, ZNF251, GPR68, BNC2, ARL10, JMY, PDE4DIP, CHD4, OSBPL10, DTWD2, CA5B, ENO2, MORC4, TIAM1, CASD1, ATXN7L3B, LRFN3, KCNQ5, MPRIP, RGMB, SCML4, KIR3DL1, NPTXR, TLE2, RAD50, ITPR3, BMP2, ABCC5, BMERB1, USP14, SEMA3G, DHX30, CSNK2A1, SLC25A4, GEMIN5, KDM4C, EIF4ENIF1, CDK20, PIK3C2B, CNTNAP1, CYFIP2, PPP1R13L, ABAT, NEMP1, NDFIP2, TC2N, MRTFB, ZNF587B, CAPN12, TMEM263, NT5E, SH2D3A, AFG2A, KLF13, NCBP2, WNT7A, ZDHHC11B, UNG, STK39, LRATD2, IRF2BP2, EPRS1, PRKCQ, CHD7, ASNS, AHDC1, NCALD, HEATR1, ITPKB, SORBS3, DDX42, WDR76, DCAF4, ZXDA, NR3C2, NUP205, NUBPL, CHST7, CARNS1, AHRR, NOP2, SLTM, TTC9, HACD3, SARDH, SPECC1L, RPS23, ZNF510, MGAT4A, TBC1D10A, EPB41, SPICE1, AARS2, NUP188, PCMTD2, KBTBD6, PPIP5K1, AJM1, COLGALT2, NLRP1, ZNF749, SLBP, ARIH2, TFAP4, FADS3, ZNF260, IQGAP2, PHC1, CEP95, GTF3C1, CRIM1, GLCCI1, PCNT, WDR82, SPIN1, BDH1, FANCF, BANK1, FAABTP, ZBTB39, KDF1, ZNF578, TBC1D4, DFFA, ZNF566, DPH1, RPGRIP1L, LRRC8B, GPR183, MAST4, TP53BP2, MAF, ARHGAP33, SEPTIN1, MOAP1, CDC42BPG, AKAP6, ADGRG1, MAP4K1, ZNF83, PMEPA1, POLRMT, MRNIP, CACNA1I, ZKSCAN8, CEP68, MAP4, GTPBP4, POLE, HNRNPUL2, GRM2, CCDC85C, TDRD12, FAT4, SASH1, WDR7, ZNF142, ANKRD23, ZNF85, CDC25B, ZNF264, PRRC2B, RBM8A, TBX21, EHMT2, CHST10, CAMKMT, APBB1, ADHFE1, ZFP36L2, ARHGEF18, LIX1L, TIMM10B, CD96, ZNF548, TEF, ADH5, OSBP, WBP11, SDAD1, LILRA4, MYCBP2, GFOD1, MLLT3, DDX27, GCN1, GSE1, ZMYND11, NFIA, CCL28, TRAF1, SNED1, ANKRD36, NSD1, NSD3, EEIG1, DCAF17, TDRKH, FBXO31, NDRG2, POGLUT1, SMYD5, TEX10, AFF3, ITM2A, TSPYL2, ATM, FMNL3, PDCD11, AGO2, SFMBT2, NPIPB4, SYNGAP1, CD83, PAIP2B, VPREB3, CASS4, POLR3H, TFDP2, ZNF512B, ADORA1, SACK1G, MACF1, LCLAT1, CROT, CASK, RNF214, PELP1, STMN3, FBXO21, PRPSAP2, RUBCNL, CDK6, WDR77, IRS2, ZFP64, GOT1, RAB11FIP3, IL24, ZHX3, ZC3H14, PDPR, SLC7A6, SMARCA2, ZZZ3, CD5, ADAM23, PLEKHG3, CHD8, NCAPD3, KIF27, N4BP3, CHAD, TRIM73, SETBP1, SETD1A, ACACB, PGAP3, SLC38A11, BCL11A, CD28, YY1, COCH, CEP164, SLAMF6, IFT46, CCDC120, DNMT1, LRRFIP1, LTK, THNSL1, TNPO2, BCL7A, SATB1, DDX31, ZNF577, LMO7, ESR2, DUSP8, ACVR2A, ASB2, UGGT1, CNKSR1, FBXO48, CEP70, HAUS5, EFHC2, GPA33, CBLL1, VANGL2, HEYL, ZNF71, BACH2, CXCL8, DCAF1, KDM1A, MTERF4, SAMD12, MTSS1, HPS4, TMEM94, DOCK10, TYSND1, SYVN1, DENND4A, MRPS25, CHD6, TPRG1, ZNF544, ACSS1, ASB1, WWC1, CSPP1, NCAPD2, SMYD4, PAQR8, PDE3B, NOP56, ASXL1, CACNA1H, KDM5B, CANX, ICE1, TOB1, CXCR3, REV3L, RPAIN, LNPK, RIPK4, MSI2, OTUD3, KIF21A, EIF2B5, CEP128, LRRC56, REST, ENDOV, ZBTB9, SLC35D4, TSPYL5, NOG, USP24, SSBP2, PMPCA, WDR43, ZMIZ1, GPATCH11, IDS, RTL10, CLCF1, RBL2, NIPAL4, EZH1, MYO5A, IARS2, PCM1, KIF3A, PSME4, CRYZ, FAM117B, CBLB, ITGA6, WDCP, TGIF1, AKT3, LAMA2, SYNJ2, DNAL1, CDHR1, SF3A3, DAAM1, EXOSC8, ZNF773, OSBPL3, ICOS, PYGO2, FTO, CHD2, THUMPD1, JAK1, TNFRSF13C, DHCR7, PLXNA2, PDE4D, ZSCAN29, SMARCAD1, MCM7, LMTK3, DSN1, GAN, NEURL4, CCDC157, RASGRF1, NUCLEOLIN, DSC1, ZNF280B, TOMM70, ERMP1, TRAF3IP3, GOLGA3, CARMIL2, SLC25A45, TNKS, CTC1, DENND2D, ANGEL1, FGD1, KAT6B, ZNF227, USP28, PLEC, EIF4B, ANGPT1, WDR5, TPM2, FOXJ2, CR2, HERC2, ZNF850, SMPD4, SLC4A10, URGCP, DYRK2, ADGRG5, SLC29A2, CNR1, SYNCRIP, CNOT6, TRIP11, SRCAP, CBX5, PPP1R13B, PARVA, MAST3, DOK7, ZNF286A, EIF2AK3, MGA, WNK3, SLC25A23, SF3B3, PHLDB1, AGAP1, SIPA1L3, RNGTT, MTA1, ZC3H6, CD247, PAN2, DYNC2I1, NOL11, DDX20, P2RY8, ZNF532, VSIG8, TSEN54, SDC2, TP53INP2, PCSK7, ZNF853, XPOT, TPD52, ZNF318, IQCK, FIP1L1, PPP2R3B, GPM6A, BLK, PLXNA4, RASGRP1, DCHS1, ZNF608, BAHD1, MARS2, GOLGA4, RNF103, RECK, R3HDM1, DUSP16, BCKDHB, DDX18, ZNF134, PCYOX1, SBK1, MPP2, RPS6KA5, CAPRIN2, ADAM28, TMC8, FOXN3, ZNF512, MCM3AP, ANKRD28, NEURL1, KIF3B, HSPA9, SAMD10, ZNF469, DDX24, ZNF835, ATRX, ZC3H12D, RALGPS2, ODF2, SH3RF1, ING5, RALGAPA1, ZSCAN18, COL4A3, POMT1, HIPK1, SLC25A42, FXYD7, PDCD4, ZNF860, EIF3A, SMAD7, ZNF607, CKAP5, AIRIM, ARHGEF9, RBM15, IL7R, GIPR, INCENP, FAAH, ACKR3, PGM2L1, NNT, SMURF2, HECTD1, PIAS3, USP7, CDH2, MAGEH1, CDIN1, CD93, TOX, KLHL11, RPS6KA2, PWWP2A, SPON1, KLRF1, ZC3H13, SFMBT1, KIAA0586, IBA57, CYTH3, TCF20, DDI2, SEC24C, BLNK, CCR4, KLF8, TMEM201, USP44, ZNF652, NTN4, JADE2, CEP350, ZFP14, ZDHHC23, SLC39A14, TTC12, TAF9B, LARGE1, CASP2, LETM1, KIT, TRAP1, THEM4, SYNE1, SMC3, NOXA1, CDC14A, CNST, TOPBP1, CD2, CLSTN1, FOXJ3, LAMA5, SYNE3, CCDC184, TRERF1, TCF7, RYK, STIM2, CHD3, SSRP1, TNRC6A, HTATSF1, MEX3C, SYNE2, ADGRE3, BRD1, CLUH, MARCKSL1, L1CAM, SEMA4C, RBM28, NCAM1, METTL16, CD200R1, CILK1, FOXK1, SERTAD2, SLC2A11, RPRD2, MARCHF9, ACAD8, RASA3, KLHL27, CDK13, PACSIN1, TANC2, CACNB4, RANBP2, QRICH2, LBH, UBR7, RUNX3, SON, HERC1, ADGRL1, ULK3, PPM1L, PRPF40B, TMEM120B, NR1D2, CAMK4, C3orf18, MFHAS1, THRAP3, MBP, TNFRSF13B, TULP4, EPPK1, OTUD7B, OBSCN, BRPF3, ZNF254, NAP1L3, ZNF501, ID3, CROCC, CIPC, GPD1L, BTBD9, TRRAP, ANKRD13C, GEMIN4, ABCC1, MAPDA, NOLC1, GNPTAB, SPIB, IKZF1, MTAP, ZNF599, EML4, URI1, RBM14, DIS3L2, C1orf115, THADA, ZNF33B, WDR81, ECHDC2, SNRPN, NAA40, RORC, KMT2A, ACADSB, ZNF775, RAB40B, JARID2, CCND2, DHX9, PIGX, ZNF107, S1PR1, PRPS1, ZNF600, NKRF, RNF216, RABL2A, CAMK2N1, ICOSLG, PKP4, IPO5, RRN3, ZNF529, NLE1, HP1BP3, MAK16, SUPT3H, PCNX2, FLT4, HNRNPA0, NEIL1, EPHA2, CMSS1, DISP1, MEGF6, INPP5E, WDR33, UBE2G2, CTSF, WNT3, TPPP, ZNF154, ZNF275, TNFRSF25, MYO5C, ARK2C, EMC1, GGA2, PATJ, SLAMF1, CPSF7, RNF168, TCP11L2, DTX3, RELL1, FAM43A, PDE8A, TMEM116, TNR, NAV1, ENTPD2, ATF7IP2, BMPR1A, QSOX2, MADD, LTBP4, PHLPP2, DTX4, SEPTIN11, SIK2, SEMA6C, ZFP28, USP11, PNOC, HS3ST3B1, HHAT, SCAF8, ZNF480, COBLL1, ERCC5, CDK5R1, CCDC47, SPP1, IFFO2, ARID1A, SETD1B, CD22, LSG1, UMPS, RCAN3, MYO16, ARID2, PER3, RAI1, ABCB1, CBX7, DDX10, YTHDC1, DCLK2, PDHA1, ZNF506, PM20D1, STXBP5, NSMCE3, GCSAM, ATOSA, YLPM1, FAM78A, MALT1, RRP15, CHIC1, EML6, NPC1, IL11RA, DPH6, LRIG1, SKIC3, SFXN1, PRRC2C, DDX6, HNRNPU, ITPR1, ZFP90, POLR1B, IKZF3, NEIL2, CEACAM19, HEATR5A, WDR59, CDKL5, UBAP2, ATG2B, ELP2, FOSB, SFXN2, RTTN, LDOC1, ABL1, ZNF609, SART3, LSR, FUBP3, PBX4, GON4L, MADCAM1, EFHC1, RFC1, UBTF, TGFBRAP1, IRF4, FAM120C, ZNF217, BBS9, P2RY10, THBS4, SLC9A6, CHD9, RASGRF2, PLA2G6, MBLAC2, NANOS1, FAIM, PHF19, NAA25, OSGEPL1, RORA, ZMYM1, FITM2, SAV1, EHBP1, BHLHE41, WNT10A, PRRC1, PDE7A, DKK3, INO80, KIF5C, CLEC17A, TSPAN18, DOCK3, ZNF737, CCR3, PDS5A, POLA1, MDC1, PRDM15, LAS1L, AHNAK2, AQP3, TCTN1, CYP2E1, ZNF253, ATP8B2, ATXN2, ATIC, TTC19, APBA2, XPO4, HUWE1, ADAM19, PTPRB, TXLNG, SLC39A6, ARHGEF7, CCNI2, EPHA1, SGK1, PTPRK, FAM168B, CMKLR1, ZDBF2, TSPOAP1, IFT172, DGKD, KDM2B, SDR42E1, ZNF395, ETS1, KIF21B, FAM53B, NIPAL3, SEPTIN9, CNKSR2, ZNF547, FBXW8, GCNT4, PRR22, NAB2, CERK, DENND4C, DAG1, DGKA, WFS1, ITPRIPL1, NOM1, NOL4L, GCC2, CELSR2, PRMT7, MAP7, NIBAN3, IGFBP3, NOL6, SNRNP48, LDLRAD4, TUB, ADGRD1, ATP9B, ITGA3, NECTIN3, CEP89, NXPH4, ANKRD52, ARHGAP5, LYRM7, SFI1, GABPB2, SLC24A1, CSNK1E, ARFGEF2, UBE3A, UTP20, TRMT2B, KANSL3, TMEM67, PHF20, ZBTB4, TOB2, RETREG3, NFX1, BMS1, RTN4R, KCNA6, LDLRAP1, SRPK2, CALM1, CFAP410, KLF3, LY9, ZNF549, SIDT1, DDX46, SP4, DOP1B, FBXO10, CYP2S1, CFAP44, HLCS, MAGED1, SLC41A1, RHOH, CNOT12, PCNX4, GOT2, CENPL, PRSS1, TMX4, SPAG1, DKC1, BIRC3, FOCAD, GPRASP1, CENPC, PLCG1, BRI3BP, FCRLA, HNRNPH1, SEC16A, ZNF43, LRRN3, ZNF45, TMEM245, IKZF2, KLC2, SNX25, CSE1L, NLRC3, TSPYL1, MYBBP1A, CD79A, GNG7, TSHZ1, SHISAL2A, LLGL2, SLC16A1, PHF2, PITPNC1, DAB1, TMEM97, AKAP1, PJA1, ZNF527, RBFA, TADA1, NSG1, SFRP1, TMEM45B, RTKN2, LANCL1, WDR91, CDC23, ZNF236, MORN3, CAD, GTPBP3, ZNF671, YPEL1, CNR2, XPO5, TULP3, MYH9, BCL11B, GOLGB1, DEPDC5, PLEKHG1, AACS, ZNF141, FEZ1, POU6F1, ZNF331, FOXP1, USP36, DPH7, MAPKBP1, SESN1, TTC3, EXOSC2, PSIP1, HS3ST1, MMP15, GIGYF2, B3GNT7, PTCH1, LMOD1, NUP93, XKR6, CABIN1, ZNF320, GNL3L, UTP25, SLFN13, BEND4, ZNF573, GPR19, HPCAL4, MSL2, ADAMTS4, IL2RB, MBNL2, TTC27, PPRC1, DBP, USP20, RAP1GDS1, ZNF91, MORC2, ALKBH8, ANKS6, PHLDB2, ZNF430, CENPT, HYOU1, LONP2, ZNF517, COQ8A, ZNF44, IGSF8, DNAAF10, TRIM65, NOP14, TRIM2, POLG, ILF3, KRI1, ANKLE2, BTLA, RRP1B, ANO9, ERN1, KLHDC2, ZBED4, LARS2, DLG5, CRTC3, CNOT6L, NAE1, LLGL1, BRD2, WDR90, CRY2, CYP2R1, LPCAT4, DIS3L, ZNF146, ZNF345, FCRL3, EVL, ZNF266, BAG3, NOP9, RBBP7, WDR6, USP54, TMEM8B, VPS13D, KIAA0319, ZNF248, ATXN7L1, KCNA5, NOL9, MAK, PYROXD2, UBAP1L, MFGE8, TLE1, MAP3K9, CYTH1, FCHO1, PRDM8, AGO1, HEMK2, SEC31B, PUS7, ZNF14, NFATC1, GATM, LEO1, TRPC1, NEO1, ZEB1, FBXL14, MEF2D, WDR3, AK5, PRKCH, ZNF420, CFAP97, SHANK1, FAM169A, CCDC191, SRSF8, HIP1R, EBF4, HEATR5B, MIEF1, TATDN2, ANKRD27, SKAP1, ZNF48, PTPN4, NBPF9, ZNF570, CYSLTR2, LRBA, ABCA3, GARRE1, SLC7A1, ZNF696, ESYT1, ZNF446, ZNF439, RBM12, AMER1, SLC9B2, SYT17, WDR11, PDZD8, NFRKB, SNX29, TYW1, TSPAN3, CCDC78, CAMK1D, IVD, SMC1A, ZNF304, SEC63, IL2RA, MTMR12, NBPF1, TCOF1, LEF1, PWP2, AGL, PTPN7, BPTF, ZNF626, ARHGEF10, SCAI, LSS, TIFAB, ZCCHC14, CENPV, MYBL1, CSGALNACT1, ZNF101, CD3G, ZMAT3, COL24A1, KLF12, TRIM32, ADK, MED14, FBXL17, TUBGCP6, ANKEF1, RAD54L2, GFRA2, ANK3, ABI2, ZNF329, AFAP1, RNF144A, OXSR1, ASF1B, PIEZO1, IL17RE, CELSR1, ANKRD34A, RPA1, ZNF543, SPN, EBF1, CAND1, FAM107B, CCNG2, SCMH1, PUM2, ITGB7, CEP126, LGR6, STAT4, ZBTB46, AARS1, BBS2, ZNF550, ZNF74, GALNT12, SHISA4, ZNF805, SKI, EP400, WNK1, CD6, FAM219B, ZNF880, SLC35D1, PDGFB, TSPYL4, RALGDS, PTGDR, PATZ1, AKAP11, SOX13, CEP250, SBF1, EOMES, FYN, ZSWIM5, ZNF585B, TCERG1, MMS22L, ZC3H12B, BMI1, RAB30, LPCAT1, FKTN, KIF22, DENND11, TRIB2, LSM11, OXNAD1, IARS1, ANAPC1, AOC2, ACTR5, ITK, CEP72, GABARAPL1, UBIAD1, LCK, PMEL, CXCR5, PIGL, FNBP1, USP51, JADE1, MIPEP, PPP3CC, PI4KA, RAD17, MECP2, SYNRG, SPTAN1, CCR9, SGPL1, BIN1, ADAMTS10, TANGO6, DDHD2, COL5A1, SEMA4F, MTMR8, KLHL3, RMP64, MARF1, SLC41A2, ANKZF1, NSUN6, EEF2K, PRKDC, CUX2, SLC30A4, CHMP7, CACNA2D2, MAP3K4, RNF44, OXCT1, GATAD2B, NUP133, AXIN2, MTERF2, ATP2B4, KCNA3, NUCKS1, HSP90AB1, AMPD3, POLR1A, RIOX2, GLIS3, AASDH, TIGIT, CCDC88C, FCGBP, BHLHE40, COQ10A, PCYOX1L, TDP1, EPHX2, RPAP1, ELAPOR2, WNT10B, FBXL16, DIP2C, NR3C1, OVGP1, TNIK, SACS, VIPR1, BCL9L, TAMALIN, ZNF473, MCF2L, PRXL2B, NRCAM, SMAD3, ATP1A1, PRDM11, BICRAL, FAM13B, ZNF274, PIK3R4, ZNF540, SPG7, NUP153, PHRF1, AGFG2, HNRNPA1L2, OTX1, TUT4, TRAF4, USP53, URB1, ZNF347, ATF7IP, ANKMY1, ZNF90, ZNF831, HAUS3, DDX51, FBLN5, EPHA4, TRABD2A, DNMBP, EXOC6B, ERP27, MS4A1, CD1C, EEPD1, KLRC1, UBR4, PORCN, PLCH2, TJP3, ZC3H4, DRC5, NTN5, PARP1, PYHIN1, WDR19, AGK, ZNF704, PLXNA1, TGFB3, FBXO32, SUV39H1, TP53RK, RMND5A, NAF1, ABLIM2, IFT54, PLEKHA1, THAP12, HDAC9, UBQLN4, TRAPPC10, CLIC5, NPIPA5, PEX5, FRYL, MAGEE1, ARL4C, CLEC2D, OLFM1, CCSER2, TRIM68, FTSJ1, ATP2B1, SEZ6L, ESYT2, PKD1, EFHB, LTBP3, MTR, UNC5CL, LIG1, NELL2, ACP6, SIN3A, PIGU, SPOCK2, LIPE, ZBTB10, PDCD5, P2RX5, SGPP2, MYO9A, NR1D1, TXK, SMARCC1, CECR2, UBE4B, PLEKHG4, BCL9, SOCS5, COL4A4, PASK, AEBP2, NMT2, MEGF8, CXCL6, ADARB1, ERBB3, MRFAP1L1, EARS2, COX19, PDZD4, PDGFD, TIGD3, PTPRS, RAPGEF1, MYBPC2, PLCD1, SLC4A4, PIP4K2B, ACTR1B, PCDHGA7, CA11, CNOT1, RNMT, ALMS1, ZNF792, IL16, CEP85, CYP2U1, METTL8, HIRIP3, NUP155, ELOVL4, TUBGCP4, KDM3A, PURA, ELAC2, RBFOX2, CACNA2D3, TRIM35, B3GALT2, ATG16L1, BRPF1, DGCR8, FOXP3, DIAPH1, RUNX2, SPATA32, KIAA1328, POLR3E, CDAN1, TARS2, ZNF793, HMG20A, TTC22, RNF125, TESPA1, CEP120, USP22, MMS19, RIMS3, CTCF, SIRT1, ABCD4, AMIGO1, XPC, ZNF551, DUSP14, DNAJA3, PLD4, CNNM3, UST, PPP1R16B, BAZ1B, MICAL3, EZR, NVL, FGFR2, PRKCA, MUC20, ZNF202, GLG1, HIVEP3, PLXDC1, SEL1L3, TAF4, SH3YL1, SPEN, COL19A1, PLAC8L1, CHRNG, SGCB, PAFAH2, EVA1C, GPR174, REPS1, CEP170B, EIF5B, SDK2, NAT10, PIK3R1, PTPN13, SLCO4C1, ACVR2B, PWP1, ZIK1, SYNPO, KMT2E, ZBTB25, RTL6, DLEC1, SUN2, PPP3CA, TMEM25, BCL2, STRBP, PRPF8, HTT, ATP1A3, SLC26A11, KAT2A, MSANTD2, LRIG2, SH3BP4, TARS3, CARD11, ZNF3, CDR2, FMN1, DYNC1H1, GATA3, ZAP70, EXOSC10, ZNF681, BIRC6, TMCC1, ZNF875, FLNB, FOXO1, ZNF382, GPR157, ANXA6, EFCAB14, XPNPEP3, CDH24, RABGAP1L, THRA, ADNP, KRT5, ZNF800, TAF4B, ARHGAP35, WEE1, MRPL38, RAPGEF2, MFSD6, NCR3, SENP6, SMARCC2, HLF, AHNAK, SMG6, GPATCH8, TAF1, PRAG1, PRKACB, AP3M2, TPP2, RFX7, NUP210, LRPPRC, BAIAP3, POM121C, PBXIP1, UBASH3A, TRAF5, PDCD7, BOD1L1, TOP6BL, TAF3, ACSF2, SUN1, ZNF256, DNASE1L3, GTF2IRD2, GPRIN3, ZBTB5, CD84, EIF5A2, CRACDL, ATE1, DGKK, SH2B1, ZNF530, ZBTB24, ZNF827, NF1, DNAJB5, SGSM2, POP1, PHF10, MEN1, MAP3K14, PPP4R3A, TPH1, FCMR, VEGFB, MCM3, TRAM2, ELP1, ERBB2, BRD10, KLHL25, ZNHIT6, LRRC36, PSD3, LAX1, GOLGA8B, MDN1, UNC119B, STK38, TCP11L1, POU2F1, ZNF829, PHACTR4, RSAD1, ZNF416, CUL9, PIK3R3, PLXNA3, CTLA4, KLRB1, LARGE2, IKBKB, LNX2, TMEM209, SUPT16H, RPSA2, FASN, PHF3, SUPV3L1, NUP88, RNF4, ZKSCAN2, JAKMIP2, SLC16A11, C5orf63, ABLIM1, ASXL2, CRY1, ZHX2, VWA7, LARS1, CNTNAP2, CCDC102A, PUM1, TNRC6C, ZFP30, GNE, ZNF783, FNBP4, NLGN2, NUP160, SMAD4, VWA8, DROSHA, DHRS3, AUTS2, SALL2, IFT122, PPFIA3, KLHL22, NFATC2, ACER1, ARID1B, DNHD1, KCTD7, CBFA2T2, EPN2, REV1, CEP78, SLC38A1, WWP1, DOCK9, MAN1C1, ZXDB, AMPD2, IGF1R, NAP1L2, SMC2, DSTYK, PARP15, MTOR, ARPP19, URB2, FYCO1, CD40LG, ALDH18A1, AHCTF1, KLHL14, AQR, TMC6, STARD9, ETV3, KCNG1, DCAF16, DPF3, SLC12A2, ABHD15, TNK1, CD79B, NFATC3, BCR, UFSP2, AMOT, AMMECR1L, SPDYE3, TMEM63A, PARP16, DSCAML1, SMARCA4, NUMA1, DNAAF5, DPP4, CTTNBP2, DIPK1A, DLG3, FGF9, MGAT5, SORBS2, MYO1E, PPARD, ZNF17, AKAP3, SFSWAP, PRDM4, QRICH1, HMCES, NPAT, CHTF18, ARAP3, PPM1H, COL5A3, GRAMD1C, FAM193A, FAM171A1, TGFBR3, ZNF470, COLQ, SERINC5, PHAX, CAMSAP1, KCNK10, NR4A2, GDF11, WDR89, RAD18, A2M, MLLT10, ADCY9, SPTBN1, NF2, HOPX, POM121, RHPN1, G3BP1, PRKG2, XYLT1, RPS6KA3, PAX5, ZFYVE28, VSIG1, HABP4, GTF3C4, ZNF398, BCOR, OGFOD1, INPP4B, CDKAL1, GPAM, SOCS7, PFAS, NCOR2, RFTN1, GLOD4, PLVAP, ZNF365, ADGRB2, TOP2B, DBF4, RALGPS1, PLCL1, NHS, ZBTB40, SFPQ, OSBPL7, ZBTB21, PRSS35, ATG9B
